Paper: PMC3667821
Source: Rummagene, which extracts columns of genes from supplementary tables. Genes are given as human symbols even where the study used another organism, and not in the table's order.

Column: pone.0063832.s003.doc-0-Gene
Caption: identified [2]. These genes totally comprise 321 coding exons spanning a length of 59,430-nt (**Table S1**)  Known causative genes responsible for Usher syndrome.(DOC)  Click here for additional data file
Genes (10): USH1C CDH23 USH1G USH2A CLRN1 WHRN PCDH15 ADGRV1 HARS1 MYO7A

Column: pone.0063832.s005.xlsx-Sheet1-Gene_name
Caption: capture probes were designed to tile along the exonic non-repeated regions of the genes (**Table S3**)  List of all probes used to enrich for the target genes.(XLSX)  Click here for additional data file
Genes (143): INPP5E USH1C KCNJ13 PROM1 CLN3 SPATA7 HMCN1 EYS ADAM9 SLC24A1 ADGRV1 IDH3B AIPL1 BBS5 GRM6 SEMA4A DHDDS ABCA4 WFS1 EFEMP1 CEP290 SNRNP200 GRK1 BBS1 PEX7 PITPNM3 MAK PRCD TMEM126A NPHP3 RIMS1 UNC119 BBS12 RP9 USH2A SAG NPHP1 TULP1 CNGA1 RPE65 GUCY2D IQCB1 USH1G NRL OTX2 PDE6B RPGR FLVCR1 BBS9 BBS10 TTC8 SDCCAG8 CABP4 PRPF8 CRX COL11A1 ROM1 OPA3 ARL6 RP1L1 PRPF31 RPGRIP1 ATXN7 ELOVL4 RBP3 TOPORS CDH23 COL2A1 PDE6G CFH WHRN NPHP4 FSCN2 PHYH PANK2 PRPF3 RLBP1 CDHR1 OPA1 PAX2 CRB1 C1QTNF5 PEX2 PRPH2 COL9A1 CERKL BBS2 LRAT RP1 RDH12 CACNA2D4 TIMP3 MERTK GNAT1 ALMS1 GUCA1A TIMM8A CLRN1 KLHL7 OFD1 PCDH15 TREX1 IMPG2 ZNF513 AHI1 JAG1 NYX CACNA1F RP2 CA4 PDE6C MYO7A FAM161A ABCC6 NR2E3 VCAN IMPDH1 RD3 BEST1 MKKS LRP5 RHO CC2D2A TTPA LCA5 CNGB3 INVS RDH5 PRPF6 PDZD7 KCNV2 PEX1 PDE6A MTTP RGR CNGB1 MKS1 BBS4 TRIM32 GUCA1B TRPM1 RAX2 RPGRIP1L
